Paper: PMC4408095 (part 2 of 4)
Source: Rummagene, which extracts columns of genes from supplementary tables. Genes are given as human symbols even where the study used another organism, and not in the table's order.

Column: pone.0123569.s008.xls-BC3_ERR166307-GeneSymbol
Genes (497): A1CF ABCA10 ABCA4 ABCA5 ABCA8 ABCC11 ACSM1 ADAM19 ADAMTS9 ADCY2 ADH1C ADPGK ADPRM AGAP6 AGFG1 AGL AIF1 AKAP12 AKAP6 AKIRIN2 AKR1C3 ALG2 ALKBH8 ANKAR APLF APOB ARAP2 ARHGAP29 ARHGAP30 ARHGEF10L ARID4B ARSF ASB3 ASB8 ASPHD2 ATP11A ATP13A5 ATP1A4 ATP6V0A1 ATP6V0A4 ATP7A ATP8B4 ATRX AVEN BBS10 BCAP29 BEST3 BLTP1 BLTP3B BMPR2 BMX BRCA2 BRD2 BRPF3 BRWD3 BTBD8 BTD C12orf60 C2CD3 C3AR1 C4orf17 C4orf36 CADM1 CAMK1G CAND1 CAPRIN2 CARD8 CARF CARS1 CASP7 CATSPER4 CCDC18 CCDC186 CCDC38 CCDC47 CCDC68 CCT8 CD200R1L CD68 CD80 CDC27 CDH2 CDKL1 CDS2 CEP43 CEP89 CFAP206 CFHR2 CLEC4C CLIP4 CLRN3 CLSTN2 COG2 COL12A1 COL24A1 COL4A3 COL4A6 CPLANE1 CSAG1 CSDE1 CSMD2 CSMD3 CTBP2 CTDSP2 CTSE CUL9 CXorf58 CYLD CYP2A7 CYP2C18 CYP2C19 CYP2C8 CYP2C9 DBH DCSTAMP DDR2 DDX24 DEFB119 DGLUCY DHTKD1 DHX34 DIAPH3 DISP1 DKK2 DMD DMXL2 DNAH7 DNAJC1 DNPEP DPY19L3 DSPP DSTYK DUSP28 DYDC2 EFCAB13 EIF2AK1 EIF2S3 ELOVL5 EPCIP EPHA5 EPS15 ERICH3 ETFBKMT EXO5 EXOSC3 F8 FAM111B FAM217A FAM47A FANCE FAT4 FCER1A FER FER1L6 FLG FLNB FMN2 FMR1NB FN3KRP FNBP4 FOXR2 FREM2 FRG2C FRMD7 FRRS1 FSTL5 FZD4 GAB1 GABRE GABRQ GALNT8 GBP4 GH1 GJB6 GLCE GOLGA4 GPATCH2 GPHN GPR101 GPR174 GPR179 GRIP1 GRP GUCY2F HABP2 HAUS3 HAVCR1 HECTD2 HEPN1 HHIP HJURP HLA-C HLA-DMA HLA-DMB HLA-DPB1 HLA-DQA1 HLA-DQB2 HLA-DRB1 HLA-G HMG20A HNRNPA2B1 HNRNPCL2 HRNR HSD3B1 HTT HYDIN IFIT1B IGSF22 ITSN2 JMJD1C KANSL1 KATNIP KCNJ10 KCNJ12 KCTD20 KIAA1143 KIF23 KIFBP KIR3DL1 KIR3DL2 KIR3DL3 KLKB1 KMT2E KNL1 KNSTRN KRT40 KRTAP11-1 KRTAP19-6 KRTAP9-1 KRTAP9-8 LACTB LAMB4 LAMC2 LILRA6 LILRB3 LMO7 LNP1 LNPK LOXL3 LRP2 LRP6 LRR1 LTN1 LVRN LY6G5B LYST MAGEA1 MAGEA12 MAGEA4 MAGEB10 MAGEB18 MAGEB3 MAGEC1 MAGI2 MAP1LC3B MAP2 MAP7D3 MCMDC2 MDC1 MDP1 MET MGAT4C MID2 MKI67 MKLN1 MRFAP1L1 MRPL16 MT1B MTCH2 MUC7 MXRA5 MYH10 MYO9A NAAA NAP1L3 NAPEPLD NBPF1 NCK1 NDUFA9 NDUFS1 NEFH NFIL3 NIBAN1 NIN NLRP3 NOS1 NOTCH2 NTRK2 NXPE3 OR10C1 OR10G4 OR10G9 OR10H5 OR13H1 OR2AG1 OR2J2 OR2T35 OR2T4 OR2T8 OR4C11 OR4C3 OR4N2 OR51F1 OR52I1 OR52N1 OR56A5 OR5B17 OR5H2 OR5H6 OR5K1 OR5M9 OR5P2 OR6C68 OR6X1 OR7C1 OR8D4 OR8J3 OR8U8 OR9G1 OR9K2 OTC PABIR3 PAGE2 PALB2 PASD1 PAXBP1 PCDHB1 PCDHB2 PCDHB6 PCYOX1 PDCD4 PDCD6IP PDE11A PDE7A PDZD2 PDZD9 PGAP1 PIP PIP5K1B PIR PIWIL3 PJVK PLCL2 POT1 POTED PPL PPM1K PPP4R4 PRAMEF2 PRB1 PRG4 PRMT7 PRRC1 PRSS3 PSG11 PSG3 PSG7 PTPMT1 PTPRH PTPRR PWP1 RAMAC RANBP3 RASSF8 RCOR2 RFX3 RGS13 RIBC2 RIC3 RIOX2 RO60 RP1L1 RPL10 RPS20 RPTN RRH RSBN1L RSRP1 RTL8A RTP4 S100A13 S1PR3 SAAL1 SALL1 SAMM50 SATL1 SAXO1 SCAF11 SCG3 SCLT1 SCML1 SDAD1 SEPTIN10 SERINC1 SERPINA1 SERPINB10 SERPINB7 SFTPA1 SFTPA2 SHLD1 SHOC1 SIM2 SIRPA SIRPB1 SLC16A14 SLC23A1 SLC25A5 SLC7A11 SLFN11 SLIT2 SMARCAD1 SNX19 SPDYE1 SPTB SRCAP SRGAP1 SRRM2 SSX5 ST13 ST8SIA6 STAMBPL1 STK10 SULT6B1 SYK SYNE1 SYNE2 TAAR8 TAB3 TAF7L TBC1D4 TBPL2 TDG TENT5D TEX11 TIGD6 TLCD3A TLR10 TM4SF20 TMEM154 TMEM192 TNFAIP6 TNFRSF19 TNIP3 TPTE TRIP11 TSBP1 TSC2 TTC38 TTC39B TTN TULP2 TULP4 UACA UAP1L1 UBA6 UBE2NL UGGT2 UGT1A8 UGT2B15 UGT3A2 ULK4 UQCRH USP53 UTP14A VBP1 VCF2 VPS13C VSIG1 WDFY3 WSCD1 XG XIAP XIRP2 XKR3 ZC3H15 ZCWPW1 ZFYVE19 ZKSCAN8 ZMAT1 ZNF20 ZNF207 ZNF277 ZNF354A ZNF429 ZNF468 ZNF480 ZNF556 ZNF595 ZNF682 ZNF75D ZNF761 ZNF77 ZNF780B ZNF91 ZP4 ZPR1 ZXDC

Column: pone.0123569.s008.xls-BC4_ERR166308-GeneSymbol
Genes (442): ABCA5 ABCB1 ABCB4 ABCC9 ACE ACSL3 ADAMTS16 ADAMTS17 ADGRF1 ADGRG7 ADH1C ADPGK AFAP1L2 AFG1L AHCTF1 AHNAK ALKBH8 ANK2 ANKAR ANKRD11 ANO10 APMAP APOB ARAP2 ARHGAP21 ARHGAP29 ARID4B ARID5B AS3MT ASPHD2 ATP10D ATP11A ATP7A BCAP29 BEND2 BHMT BLM BLTP1 BLTP3A BPIFA2 BRCA1 BRCA2 BRIP1 BRWD3 BTBD8 C1QTNF1 C1QTNF7 C3AR1 C4orf17 C9 C9orf43 CAPN2 CARF CASP5 CATSPER4 CCDC141 CCDC158 CCDC38 CCDC47 CCDC69 CCDC90B CD109 CD200R1L CD48 CD80 CDC20B CDC27 CDS2 CEP192 CEP55 CEP89 CFAP251 CFAP47 CFAP74 CLDN16 CLPB CLPX COIL COL12A1 COL22A1 COL4A6 CPQ CSDE1 CST9L CT45A5 CTBP2 CTDSP2 CTNNB1 CYLD CYP4B1 DCSTAMP DEFB126 DIAPH3 DICER1 DIPK2B DMD DMXL2 DNAAF4 DNAH3 DNAH7 DNASE1 DOLPP1 DPYD DSE DSEL DTNBP1 DUSP10 DYNC1LI1 EFCAB13 EIF3M EIF4B EIF4G3 EPB41L4B EPCIP ERICH6 ESYT2 ETFBKMT EVPL FAM90A1 FANCM FBXL4 FBXO36 FBXO39 FCAMR FCER1A FCGR2A FCRL5 FILIP1 FKBP5 FLG FMR1NB FOXR2 FREM2 FRG2C FRMPD1 FSAF1 FSTL5 FTHL17 GABRA6 GABRQ GALNT1 GAS2L3 GCC1 GEN1 GFM1 GPATCH2 GPR174 GPR179 GPR37 GSTM5 GUCY2F HAUS3 HDC HEATR1 HEATR5B HERC2 HLA-A HLA-C HLA-DQA1 HLA-DQA2 HLA-DQB2 HLA-DRB1 HLA-DRB5 HNRNPA2B1 HNRNPCL2 HNRNPUL1 HOXA2 HRNR HSD17B4 HYDIN IFNA10 IFNA16 IFNA21 IFNLR1 IGF2R IGLL1 IGSF22 INTS12 IRAK3 IRS4 ITGA2 ITIH6 KANSL1 KCTD20 KDM5A KIAA0232 KIAA0319 KIR3DL1 KIR3DL2 KIR3DL3 KMO KNL1 KRTAP19-6 KRTAP24-1 KRTAP9-8 LACTB LAMC2 LARP7 LILRA6 LMNB1 LRCH1 LTN1 MACF1 MAD2L1 MAGEA1 MAGEA4 MAGEA6 MAGEB3 MAGEC1 MAGEC3 MAGI3 MAP1B MAP7D3 MATCAP2 MBTPS1 MCM8 MCMDC2 MDP1 MED14 METTL21C METTL2B MICB MKI67 MKLN1 MPHOSPH8 MPL MTCH2 MTHFD1L MTTP MUC1 MUC17 MXRA5 MYO5C NAP1L3 NAPB NBPF1 NCK1 NDUFS1 NEXMIF NFE2L2 NLRC5 NLRP13 NMUR2 NNT NRCAM NRG1 NRIP1 NTRK2 NUP62CL OPRM1 OR13C4 OR13C5 OR13D1 OR1J1 OR1M1 OR2T33 OR2T35 OR2T4 OR2T8 OR4C3 OR4D5 OR4N2 OR52I1 OR52K1 OR56A5 OR5A2 OR5D14 OR5F1 OR5H2 OR5H6 OR5K1 OR5L2 OR5P2 OR5W2 OR6A2 OR6S1 OR7D4 OR8B12 OR8U8 OR9G1 OTC PALLD PASD1 PAX3 PCARE PCDHB9 PDE11A PDE7A PEBP4 PHLPP2 PJVK PLCL1 PLGRKT PLXND1 POGLUT1 POLR3B PPAT PRAMEF1 PRAMEF12 PRKAG1 PRKD3 PRKRA PRLR PRR13 PRSS1 PRSS12 PRSS3 PSG3 PSG7 PSG8 PTK7 PWP1 RAB3GAP1 RAB40A RAG1 RAG2 RBL2 RGS13 RIOX2 RLF RNF17 RPTN RTL4 RTL8A SAAL1 SAMD9 SATL1 SCAF11 SDK1 SEC14L3 SEPTIN10 SHANK2 SIGLEC12 SIM2 SIRPA SIRPB1 SLAMF1 SLC16A9 SLC23A1 SLC25A5 SLC2A2 SLC67A2 SLC6A5 SLC7A11 SLC7A2 SLFN11 SLIT2 SNX24 SORCS1 SORL1 SP100 SPAG5 SPAG9 SPATA6 SPATA9 SPDYE4 SPIDR SPZ1 SSX5 ST13 ST3GAL6 STAMBP STOX1 STX17 STXBP5 SYNE2 SYNRG TAB3 TASOR2 TEKT5 TENM1 TENT5D TG TIGD4 TIGD6 TM4SF20 TMCO6 TMEM132A TMEM14A TMEM225 TMEM234 TMEM41A TMEM70 TMPRSS11E TMTC1 TOMM70 TPTE TRIM4 TRIM48 TRPM1 TSACC TSNAXIP1 TTBK2 TTLL7 TXK UBE2NL UFD1 UGT2B15 UNC45B USH2A USP16 USP21 USP51 UTP20 VANGL1 VBP1 VCF2 VPS13C WSCD1 XIAP XIRP2 ZFP91 ZMAT1 ZNF107 ZNF140 ZNF18 ZNF184 ZNF227 ZNF23 ZNF235 ZNF236 ZNF25 ZNF28 ZNF33A ZNF354A ZNF354C ZNF468 ZNF480 ZNF486 ZNF501 ZNF518B ZNF555 ZNF57 ZNF619 ZNF622 ZNF623 ZNF644 ZNF735 ZNF763 ZNF789 ZNF844 ZXDC

Column: pone.0123569.s008.xls-BC5_ERR166310-GeneSymbol
Genes (2400): A2ML1 AADACL3 AASDH ABCA10 ABCA12 ABCA5 ABCA6 ABCA9 ABCB1 ABCB4 ABCB5 ABCC1 ABCC11 ABCC2 ABCC3 ABCC6 ABCC8 ABCF3 ABCG2 ABCG5 ABCG8 ABTB2 ACAA1 ACACB ACER1 ACKR2 ACKR3 ACOT11 ACOT4 ACOT6 ACOX2 ACP6 ACRV1 ACSM1 ACTL7A ACTR1B ACTRT3 ADA ADAM15 ADAM21 ADAMTS12 ADAMTS13 ADAMTS14 ADAMTS17 ADAMTS18 ADAMTS6 ADAMTS9 ADAT1 ADCY10 ADD2 ADGRD1 ADGRE1 ADGRG4 ADGRG7 ADGRL2 ADGRL4 ADH1B ADH1C ADIPOQ ADNP2 ADPGK ADSS2 AGA AGAP1 AGAP6 AGL AGO1 AGPAT3 AHCTF1 AHNAK AHSP AIFM3 AIM2 AK2 AKAP1 AKAP11 AKAP12 AKAP13 AKAP3 AKAP4 AKAP7 ALAD ALAS1 ALAS2 ALDH18A1 ALDH3A1 ALDH3B1 ALDH5A1 ALG10B ALG11 ALKBH1 ALKBH7 ALOXE3 ALPK2 ALS2 AMBRA1 AMER3 AMPD2 AMPD3 AMT AMY2B ANGEL1 ANGPTL5 ANK1 ANK3 ANKAR ANKFN1 ANKLE2 ANKRD11 ANKRD12 ANKRD30A ANKRD30B ANKRD36B ANKRD44 ANKRD55 ANKS3 ANLN ANO3 ANO7 ANOS1 ANXA11 AOC2 AP4B1 AP5M1 APAF1 APEX1 APH1B APLF APOB APOBEC1 APOD APOL1 AQP1 AQP8 ARC ARHGAP19 ARHGAP21 ARHGAP25 ARHGAP29 ARHGAP30 ARHGEF10 ARHGEF12 ARHGEF15 ARHGEF17 ARHGEF37 ARHGEF7 ARID4A ARID4B ARID5B ARK2N ARL11 ARL13B ARL2 ARL6IP6 ARMCX5-GPRASP2 ARMH4 ARNT ARRDC4 ARSF ARSH ARSJ ARSL ARVCF ASAP2 ASB15 ASB8 ASPDH ASPHD2 ASPM ATF1 ATF6 ATG2B ATIC ATM ATP10A ATP10D ATP11A ATP11C ATP13A5 ATP2B4 ATP6V0A2 ATP6V1B1 ATP6V1G3 ATP7A ATP7B ATP8A1 ATP8A2 ATP8B4 ATRN ATRX ATXN3 ATXN7L1 AUNIP AVL9 B4GALNT1 B4GALNT3 B4GALT5 B4GALT6 BAAT BANK1 BARD1 BBS10 BCAP29 BCHE BCL6 BCL9 BCLAF1 BCO2 BCORL1 BDP1 BEND2 BEST3 BIRC5 BIVM-ERCC5 BLTP3A BLTP3B BMAL2 BMP10 BMP4 BNC2 BOC BPI BPIFB1 BRCA1 BRCA2 BRD2 BRD8 BRME1 BRPF3 BRWD3 BTBD8 BTN1A1 BTN2A1 BTN3A1 BTNL2 BTNL8 BUD13 C11orf42 C12orf43 C12orf57 C12orf60 C17orf67 C1GALT1C1 C1QA C1RL C1orf105 C1orf141 C1orf35 C22orf42 C2CD3 C2orf66 C3AR1 C3orf62 C4orf17 C4orf36 C5AR1 C6orf118 C6orf136 C8A C8B C8orf58 C9orf152 C9orf43 CA4 CABLES1 CACNA1F CACNA1S CACNA2D1 CACNB2 CACNG4 CALHM2 CALHM6 CALR3 CAMK1G CAP2 CAPN2 CAPN7 CAPN9 CAPRIN2 CAPS2 CAPZA3 CARD6 CARF CARMIL3 CASP10 CASP5 CASP7 CASP8 CASP9 CAT CATSPER4 CATSPERB CATSPERD CATSPERE CATSPERT CAVIN2 CBFA2T2 CBFA2T3 CBLL2 CC2D1A CCDC122 CCDC141 CCDC142 CCDC146 CCDC148 CCDC170 CCDC198 CCDC28A CCDC32 CCDC38 CCDC62 CCDC68 CCDC69 CCDC7 CCDC73 CCDC8 CCDC80 CCDC81 CCDC83 CCDC88A CCDC93 CCHCR1 CCKBR CCL17 CCL24 CCNA1 CCNE2 CCP110 CCPG1 CCR5 CCT3 CCT5 CD101 CD163L1 CD180 CD200R1 CD200R1L CD226 CD2BP2 CD4 CD5L CD99L2 CDC20B CDC23 CDC27 CDC40 CDC42BPA CDCP1 CDH16 CDH19 CDH24 CDH26 CDHR1 CDK15 CDK18 CDK5RAP3 CDK6 CDK7 CDKL5 CEACAM5 CELA3B CELSR3 CEP104 CEP128 CEP135 CEP250 CEP41 CEP57 CEP85 CEP89 CERKL CERS3 CETN2 CFAP107 CFAP206 CFAP20DC CFAP221 CFAP251 CFAP276 CFAP46 CFAP47 CFAP57 CFAP65 CFAP74 CFAP77 CFB CFHR2 CFHR5 CFTR CHAT CHD4 CHDH CHI3L2 CHLSN CHM CHMP3 CHMP4A CHMP4C CHRDL2 CHRM3 CHRNA3 CHRNB2 CHRNB4 CHST6 CILK1 CIMIP1 CIMIP2A CIP2A CIROZ CIT CITED1 CKAP2L CKM CLCA2 CLCN1 CLCN2 CLCNKA CLDN16 CLEC10A CLEC4C CLGN CLIP1 CLIP4 CLPB CLRN3 CMTM6 CMTM8 CNGA2 CNGA3 CNGA4 CNGB1 CNOT12 CNOT4 CNTN2 CNTRL CNTROB COBLL1 COG5 COL12A1 COL22A1 COL24A1 COL28A1 COL2A1 COL3A1 COL4A2 COL4A6 COL5A1 COLEC12 COMP COQ8B CPA5 CPAP CPB1 CPED1 CPLANE1 CPN1 CPNE1 CPS1 CPSF3 CPXCR1 CPXM1 CPZ CR2 CRACD CROCC CRTC3 CRYBB3 CRYZL1 CSAG1 CSF2RB CSMD2 CT47B1 CTAGE1 CTBP2 CTCFL CTDSP2 CTR9 CTSS CTU2 CUBN CUL3 CUL9 CUTA CUX2 CWH43 CXCR5 CXorf58 CXorf66 CYB5R2 CYLC2 CYLD CYP19A1 CYP27A1 CYP2A6 CYP2A7 CYP2C19 CYP2C9 CYP4A22 CYP4B1 CYP4F2 CYP4F8 CYP7B1 CYP8B1 DAB2 DARS2 DBH DBR1 DCAF4 DCAF8L2 DCDC2 DCPH1 DCSTAMP DCTN1 DDR2 DDX17 DDX18 DDX52 DDX53 DDX59 DDX60 DDX60L DEFA4 DEFB115 DEFB126 DEPDC5 DEPDC7 DEPTOR DFFA DGAT1 DGCR8 DHCR24 DHRS12 DHX30 DHX34 DHX35 DHX57 DHX58 DIP2B DIPK2B DIRAS3 DIS3 DLC1 DLG1 DLG5 DLGAP1 DLGAP5 DLX4 DMD DMWD DNAAF1 DNAAF4 DNAAF5 DNAH2 DNAH3 DNAH5 DNAH7 DNAH8 DNAH9 DNAJB13 DNAJB8 DNAJC10 DNAJC11 DNAJC13 DNAJC17 DNAJC21 DNAJC28 DNASE1 DNMT3L DNPEP DOCK11 DOCK8 DPP3 DPYD DPYSL5 DRC4 DRC7 DRC8 DSC2 DSE DSG2 DSG3 DST DSTYK DTNBP1 DUS4L DUSP10 DUSP23 DYNAP DYSF DZIP1 EARS2 ECE1 ECHDC3 ECM1 EDA2R EEA1 EFCAB13 EFCAB6 EGFL6 EHD1 EHMT2 EIF2AK1 EIF3F EIF4B ELAC2 ELAPOR2 ELF2 ELK3 ELMO3 ELMOD3 ELP2 EMP1 ENDOD1 ENGASE ENOSF1 ENPP7 ENSA ENTHD1 ENTPD2 EP300 EPAS1 EPB41L3 EPCIP EPG5 EPHA1 EPHA2 EPHA5 EPHA8 EPHB2 EPPK1 EPX ERAP1 ERBB3 ERCC4 ERICH6 ERN2 ESF1 ESPL1 ETFA ETFB ETNK1 EVA1A EVPL EXO5 EXOG EXOSC3 EXPH5 EXTL3 F2RL3 F5 F8 F9 FA2H FAABTP FABP2 FABP6 FAM120C FAM13B FAM161A FAM193A FAM229B FAM3B FAM81B FAM9A FANCA FANCF FANCI FANCL FARSA FASTKD2 FAT2 FAT4 FAXDC2 FBLN1 FBLN7 FBXO22 FBXO3 FBXO30 FBXO34 FBXO47 FBXW12 FBXW8 FBXW9 FCER2 FCGBP FCRL2 FCRL6 FDPS FEM1C FER FER1L6 FERMT1 FFAR2 FGD6 FGG FHOD3 FILIP1 FKBP6 FLG FLG2 FLII FLNA FLNB FMN2 FMR1NB FN1 FN3KRP FNBP4 FOCAD FOS FOXA1 FOXR2 FRG1 FRG2B FRG2C FRMD7 FSIP2 FST FSTL4 FXYD4 FYCO1 FZD2 FZD4 FZD6 GAB3 GAB4 GABRE GABRQ GAD2 GAGE12J GALNT11 GALNT14 GALNT15 GALNT2 GALR2 GANAB GANC GAR1 GBA1 GBGT1 GBP1 GBP3 GBP4 GCAT GCC2 GCKR GCNT4 GDPD4 GEMIN5 GEMIN8 GEN1 GET1 GFER GFM1 GGA3 GGN GGT5 GIMAP1-GIMAP5 GIMAP2 GIT2 GJA8 GJB4 GKN2 GLB1 GLB1L2 GLDC GLOD4 GLP1R GLT6D1 GLT8D2 GM2A GMDS GMPR2 GNB3 GNGT2 GOLGA3 GOLGA4 GOLGB1 GOLIM4 GOLM2 GPA33 GPAM GPATCH2L GPC3 GPC4 GPCPD1 GPHN GPLD1 GPNMB GPR101 GPR151 GPR157 GPR15LG GPR174 GPR179 GPR19 GPR35 GPR50 GPR78 GPRC5C GPRIN2 GPSM2 GPX5 GRHL2 GRHL3 GRIA1 GRID2 GRIK2 GRIK3 GRIN3A GRP GRXCR1 GRXCR2 GSDMB GSDMC GSTM5 GSTZ1 GTF2E2 GTF2H4 GTF2IRD1 GTF3C3 GTSF1L GUCY2F GUSB GYG2 GZF1 GZMH H1-3 H2BW1 HACL2 HAL HAO2 HAP1 HAUS3 HAUS7 HBP1 HDX HEATR1 HEATR4 HEATR6 HEBP1 HEMK2 HERC2 HHIPL2 HIP1R HIPK1 HIVEP1 HIVEP2 HIVEP3 HLA-A HLA-B HLA-C HLA-DMA HLA-DMB HLA-DOA HLA-DOB HLA-DPA1 HLA-DPB1 HLA-DQA1 HLA-DQB1 HLA-DQB2 HLA-DRB1 HLA-DRB5 HLTF HMCN1 HMGB3 HMMR HNRNPC HNRNPCL2 HPR HPS3 HR HRCT1 HRNR HROB HS1BP3 HS6ST3 HSCB HSD17B14 HSPA4L HSPA6 HSPH1 HTR2C HTR3D HTR3E HTT HUS1 HYDIN IAH1 ICA1L ICAM4 IDI2 IFFO1 IFI16 IFNA14 IFNA16 IFNA4 IFNE IFNGR2 IFNLR1 IFNW1 IFT122 IFT172 IFT74 IFT81 IFTAP IGFBP5 IGFN1 IGSF11 IGSF21 IGSF22 IGSF8 IL10RA IL17F IL18RAP IL1R1 IL1RN IL22RA1 IL2RB IL31RA IL32 IL36A IL36B IL36R IMMP1L IMPG1 INCA1 INCENP INPP1 INPP5B INPP5F INPPL1 INSC INSR INTS14 IP6K3 IPMK IPPK IQCN IQGAP3 IQUB IRAG2 IRAK2 IRAK3 IRS4 ISLR ISX ITGA2 ITGA6 ITGA8 ITGB3 ITGB7 ITIH5 ITIH6 ITLN2 ITPR2 JAML JARID2 JAZF1 JCAD JMJD1C JPT1 KALRN KANK1 KANSL1 KANSL1L KAT6B KATNAL1 KATNIP KBTBD8 KCNG4 KCNH6 KCNJ12 KCTD16 KCTD19 KCTD9 KDM4E KDM6A KEL KHDRBS2 KIAA0319 KIAA1217 KIAA1586 KIAA1614 KIF16B KIF21A KIF21B KIF22 KIF23 KIF2C KIF4B KIF6 KIF9 KIR2DL1 KIR2DL3 KIR2DS4 KIR3DL1 KIR3DL2 KIR3DL3 KIRREL2 KIT KLC1 KLHDC9 KLHL28 KLHL32 KLHL38 KLK3 KLKB1 KLRC2 KMT2C KMT2E KMT5A KNDC1 KPNB1 KRI1 KRT1 KRT10 KRT24 KRT32 KRT33B KRT37 KRT38 KRT40 KRT5 KRT6A KRT6B KRT74 KRT75 KRT79 KRT81 KRTAP11-1 KRTAP19-6 KRTAP3-3 KRTAP4-4 KRTAP4-5 KRTAP4-8 KRTAP4-9 KRTAP5-7 KRTAP5-9 KRTAP6-1 KRTAP9-8 KYAT1 L1CAM L3HYPDH L3MBTL2 LACTB LAMA1 LAMA2 LAMA3 LAMB1 LAMB2 LANCL3 LARP4B LARS1 LCA5L LCE3E LCN12 LCOR LDLRAD2 LEMD1 LETM1 LGALS3 LGMN LGR6 LIF LILRA2 LILRA6 LILRB1 LILRB5 LINS1 LMAN1 LMO7 LMTK2 LNP1 LOC391322 LONP1 LONRF1 LOXL3 LPA LPIN3 LPL LPO LRBA LRCH1 LRGUK LRIG1 LRP1 LRP11 LRP2 LRP4 LRP5 LRP8 LRPAP1 LRRC31 LRRC36 LRRC37A LRRC37A2 LRRC37A3 LRRC37B LRRC40 LRRC41 LRRC8D LRRIQ1 LRRK1 LRRK2 LRRN1 LRTOMT LSS LTA LTBP3 LTN1 LY6G5C LY6G6C LY75-CD302 LYAR LYSMD4 LYST MAB21L3 MACC1 MADD MAGEA1 MAGEA4 MAGEB10 MAGEB16 MAGEB18 MAGEB2 MAGEB3 MAGEC1 MAGEC3 MAGEE2 MAGEF1 MAMLD1 MAN2B2 MAN2C1 MANBA MAP1A MAP1B MAP3K1 MAP4 MAP7D2 MAP7D3 MAPK15 MAPK6 MAPK7 MAPT MARCO MARF1 MARVELD3 MASP1 MAST2 MAVS MBD4 MBD5 MC2R MCC MCM3AP MCMDC2 MCUB MDC1 MDH1 MDN1 MDP1 MEAK7 MECR MED13L MEPCE MEPE METTL16 METTL24 METTL25 METTL26 MFAP1 MFSD6 MGAT4B MGAT4C MGP MIA2 MIA3 MICA MICAL2 MICB MICU2 MIEF1 MIS18BP1 MKI67 MKLN1 MKS1 MKX MLH1 MLKL MMACHC MMP19 MMP8 MNDA MOB3A MOCS1 MOK MORC4 MORN3 MOV10 MOV10L1 MOXD1 MPHOSPH6 MPHOSPH9 MPO MPP3 MRE11 MRGPRD MRGPRX1 MRGPRX3 MRM3 MROH7 MROH9 MRPL1 MRPL28 MRPL30 MRPS14 MRPS6 MS4A14 MS4A15 MS4A5 MS4A6A MSH6 MSR1 MTARC1 MTCH2 MTDH MTFR2 MTHFSD MTMR11 MTMR6 MTMR7 MTRF1L MTRR MUC17 MUC6 MUC7 MX1 MXRA5 MYB MYBBP1A MYBL2 MYCBP2 MYCBPAP MYH1 MYH15 MYH3 MYH4 MYH7B MYO1C MYO1F MYO3A MYO5B MYO9A MYOF MYOM2 MYZAP NAA25 NAALAD2 NAALADL1 NADK NALF2 NANS NAP1L3 NARF NARS2 NAXD NBAS NBEAL1 NBPF1 NBPF15 NBPF3 NDC1 NDRG2 NDUFB6 NDUFS1 NEBL NECAP2 NECTIN1 NECTIN2 NEDD4 NEIL3 NEK5 NEK9 NELL2 NEMP1 NEO1 NES NETO1 NEURL4 NFE2L3 NFKB1 NFKBIZ NGDN NGF NHSL2 NID2 NIN NKTR NLRC5 NLRP1 NLRP12 NLRP2 NLRP3 NLRP4 NLRP7 NLRP9 NMRAL1 NMRK1 NOD2 NOP9 NOTCH4 NPAS4 NPAT NPHP3 NPHS1 NPHS2 NPIPA5 NPM2 NPSR1 NPY NPY4R NQO1 NR0B2 NRARP NRDE2 NRG1 NRIP1 NRP2 NSRP1 NSUN3 NTHL1 NUCB1 NUDT13 NUMA1 NUMB NUP133 NUP210L NUP62CL NUP88 NWD1 NXF1 NXPE3 OAF OARD1 OBP2A ODAD3 ODF1 ODF2 ODF2L ODF4 OGDH OGG1 OMA1 OPA1 OPHN1 OR10A4 OR10A6 OR10AD1 OR10AG1 OR10C1 OR10G4 OR10G9 OR10H5 OR10J1 OR10J5 OR10K1 OR10T2 OR10X1 OR11H2 OR12D3 OR13C2 OR13C3 OR13C5 OR13C9 OR13H1 OR1I1 OR1J1 OR1K1 OR2AG1 OR2B11 OR2B2 OR2B3 OR2D3 OR2H2 OR2J3 OR2M5 OR2T10 OR2T11 OR2T12 OR2T33 OR2T34 OR2T35 OR2T4 OR2T8 OR3A2 OR4A15 OR4A16 OR4A5 OR4B1 OR4C11 OR4C15 OR4C16 OR4C3 OR4C45 OR4D2 OR4D9 OR4F15 OR4F6 OR4L1 OR4N4 OR4P4 OR4S2 OR51A2 OR51F1 OR51F2 OR51G1 OR51V1 OR52B4 OR52E8 OR52I1 OR52K1 OR52N1 OR52N2 OR56A5 OR5A2 OR5AC2 OR5AR1 OR5AS1 OR5B12 OR5B3 OR5D13 OR5D14 OR5D16 OR5D18 OR5F1 OR5H2 OR5H6 OR5I1 OR5J2 OR5K4 OR5L2 OR5M3 OR5M9 OR5P2 OR5T2 OR5W2 OR6A2 OR6C3 OR6C76 OR6K2 OR6M1 OR6P1 OR6S1 OR6T1 OR7C1 OR7E24 OR8B2 OR8B3 OR8H1 OR8H2 OR8H3 OR8I2 OR8J1 OR8K1 OR8K5 OR8U1 OR8U3 OR8U8 OR9A2 OR9A4 OR9G1 OR9K2 ORC1 ORMDL1 OSBPL8 OSTF1 OTC OTOA OTULINL OVGP1 OXSR1 P2RX3 P2RX5 P2RY2 P3H1 PABIR3 PABPC1 PABPC3 PACC1 PADI3 PAFAH2 PAGE1 PAGE2 PAK5 PALB2 PALLD PAM PAPLN PAPOLG PAPPA PAPPA2 PAPSS2 PARP1 PASD1 PCDH11X PCDH18 PCDHA1 PCDHB1 PCDHB13 PCDHB2 PCDHB7 PCDHB9 PCK1 PCMT1 PCMTD1 PCNT PDE11A PDE3A PDE6A PDE6C PDE8A PDGFRB PDGFRL PDHX PDIA2 PDLIM5 PDP2 PDZD2 PEBP4 PER1 PES1 PEX1 PEX13 PFAS PGAM2 PGBD1 PGCKA1 PGLYRP3 PGM2 PGM2L1 PHACTR3 PHC2 PHF2 PHF3 PHKA2 PHKB PHLPP2 PHYKPL PIBF1 PIGP PIGZ PIH1D2 PIK3AP1 PIN4 PJA1 PKD1L1 PKD1L2 PKD2 PKD2L1 PKDREJ PKHD1 PKP1 PKP4 PLA2G4C PLA2G4D PLA2G4F PLB1 PLCB3 PLCB4 PLCL2 PLCZ1 PLEK PLEKHG1 PLEKHG4 PLEKHG7 PLEKHM3 PLG PLGRKT PLSCR1 PLVAP PLXDC1 PLXNA1 PLXNA4 PLXNC1 PMS1 PMS2 PNCK PNLIPRP1 PNPLA1 PNPLA3 PODXL POF1B POFUT1 POLG POLR1A POLR2J2 POLR3B POLR3E POMT1 POSTN POTEA POTEC POTED POU2F3 POU3F4 PPA2 PPARA PPIAL4G PPID PPIP5K2 PPL PPM1K PPOX PPP1R15B PPP1R18 PPP1R1B PPP1R9A PPP2R3A PPP4R1 PPP4R3B PRAF2 PRAME PRAMEF1 PRAMEF11 PRAMEF12 PRAMEF2 PRB1 PRB2 PRB3 PRCP PRDM15 PRDM2 PREX1 PRG4 PRICKLE4 PRKAG1 PRKCA PRKCSH PRKD1 PRKD3 PRKG1 PRKN PRKRA PRKX PRLR PROM2 PROZ PRPS1L1 PRR30 PRRG4 PRSS1 PRSS3 PRSS57 PRTG PRXL2A PSD3 PSD4 PSEN1 PSG1 PSG2 PSG7 PSMB11 PSMB9 PSMD5 PSORS1C1 PSPH PTCD1 PTCD2 PTGFR PTGS1 PTGS2 PTPDC1 PTPN14 PTPRN2 PTPRU PUS7L PVR PXK PYGL PYHIN1 QKI QPCT QRFPR QRICH1 QRICH2 R3HCC1L RAB11FIP1 RAB33B RAB40A RAD17 RAD51C RAD54B RAG1 RAG2 RAI2 RANBP2 RANBP3 RASA3 RASGRF1 RASSF6 RBBP6 RBM12B RBM19 RBM43 RBMX RDH8 REDIC1 RELN REM1 RENBP REST RETNLB REXO4 RGPD3 RGPD4 RHBG RHOB RHOBTB2 RHOBTB3 RIBC2 RIC3 RIGI RIN1 RIN3 RIOK2 RIPOR1 RLN3 RNASE11 RNASEH2C RNF111 RNF135 RNF150 RNF152 RNF207 RNF213 RNF6 RNLS RP1L1 RP9 RPA1 RPAP1 RPF1 RPL10 RPL7A RPN2 RPP38 RPS20 RPTN RRBP1 RRH RRM2 RRP15 RSAD1 RSPH1 RSRC2 RSRP1 RTBDN RTCA RTEL1 RTL3 RTL4 RTL8A RTP4 RTTN RUBCN RYR1 S1PR2 S1PR3 SACM1L SACS SAGE1 SAMD9 SATL1 SAXO6 SBDS SBSN SCAF11 SCAF4 SCEL SCFD1 SCFD2 SCG2 SCG3 SCMH1 SCML1 SCN3A SCN3B SCO1 SCRIB SCRN3 SCTR SCUBE2 SDCCAG8 SDHA SDK1 SEC22A SEC31A SEC61A2 SEL1L2 SELE SELP SEMA3D SEMA4A SEMA4D SEMA4F SEMA5B SEMG2 SENP5 SENP8 SEPSECS SEPTIN10 SERINC1 SERPINA7 SERTAD2 SETBP1 SETD1A SETD2 SETDB1 SEZ6L SF3A3 SF3B3 SFMBT2 SFTPA2 SFTPD SFXN1 SGIP1 SGK2 SH3BP5 SH3TC1 SH3TC2 SHANK2 SHARPIN SHC4 SHISAL1 SHLD2 SHROOM2 SHROOM3 SHROOM4 SIGLEC11 SIGLEC12 SIGLEC6 SIPA1L1 SIRPA SIRPB1 SIRPB2 SIRT3 SKA3 SKAP2 SKIC2 SLAMF1 SLAMF8 SLC10A6 SLC11A2 SLC12A3 SLC13A4 SLC14A2 SLC16A14 SLC1A5 SLC1A7 SLC22A1 SLC22A14 SLC22A2 SLC25A10 SLC25A23 SLC25A24 SLC25A27 SLC25A32 SLC25A4 SLC25A43 SLC25A47 SLC25A5 SLC26A2 SLC26A3 SLC26A4 SLC26A9 SLC2A2 SLC2A7 SLC35A5 SLC35E3 SLC37A1 SLC38A10 SLC39A1 SLC39A12 SLC39A7 SLC39A8 SLC41A3 SLC45A1 SLC4A3 SLC4A5 SLC5A1 SLC60A1 SLC60A2 SLC6A13 SLC6A20 SLC7A11 SLC7A13 SLC7A2 SLC7A3 SLC7A7 SLC7A8 SLCO1A2 SLCO1B1 SLCO4C1 SLF2 SLFN11 SLIT2 SLIT3 SLITRK3 SLK SLX4IP SMG6 SMIM43 SMPD3 SMPDL3A SMTNL2 SNCAIP SNRK SNRNP200 SNRNP35 SNTB1 SNX19 SNX30 SOFU1 SON SORBS1 SORBS2 SORCS3 SP100 SP110 SPANXN3 SPATA31G1 SPATA4 SPATA6 SPATA9 SPATS2 SPDYE1 SPDYE4 SPDYE5 SPECC1 SPEF2 SPEM2 SPEN SPG7 SPIB SPICE1 SPINK5 SPINT2 SPMAP2 SPMIP4 SPOCD1 SPOUT1 SPPL3 SPRING1 SPTA1 SPTB SPTBN2 SPZ1 SRBD1 SRCAP SRD5A3 SRF SRGAP1 SRPX SSX5 SSX7 ST13 ST14 ST6GAL2 ST7L STAMBPL1 STARD6 STARD8 STING1 STK26 STOM STON1-GTF2A1L STT3B STX18 SULT1C4 SUPT3H SUPT6H SV2B SYCP1 SYCP2L SYNE1 SYNE2 SYNE3 SYNGAP1 SYT17 SYTL2 SYTL4 SYTL5 TAB3 TAF1B TAF4B TAF6L TAF7L TANC1 TAP1 TARBP1 TARS1 TAS2R19 TAS2R31 TAS2R43 TAS2R46 TAS2R9 TAT TBC1D1 TBC1D22A TBC1D25 TBC1D26 TBC1D4 TBPL2 TBX22 TBXAS1 TC2N TCEAL2 TCF12 TCF19 TCF7 TCN1 TCN2 TCOF1 TCP11L1 TCTN1 TDG TDRKH TEAD4 TEK TEKT1 TEKT5 TENT5B TENT5C TENT5D TEX13B TEX15 TEX29 TEX44 TEX55 TFAP2E TFDP3 TG TGIF2LX TGM5 TGM7 THBS1 THBS3 THEM4 THNSL2 THOC6 THSD4 TIE1 TIGD4 TIGD6 TIMELESS TIMM44 TJP1 TJP2 TKFC TLCD3A TLN1 TLN2 TLR10 TLR5 TLR7 TLR8 TM4SF20 TM6SF1 TM9SF1 TMC2 TMC5 TMC8 TMCC1 TMCO2 TMEM106C TMEM108 TMEM123 TMEM132B TMEM132D TMEM132E TMEM141 TMEM144 TMEM156 TMEM176B TMEM187 TMEM225 TMEM234 TMEM255B TMEM266 TMEM273 TMEM50A TMEM51 TMEM59 TMEM70 TMIGD2 TMOD1 TMPO TMPRSS11E TMPRSS2 TMPRSS9 TNC TNFAIP6 TNFRSF11B TNFRSF14 TNFRSF19 TNFRSF8 TNFSF8 TNIP3 TNN TNNT3 TNRC6A TNS2 TNS3 TONSL TOP1MT TOR2A TP53BP2 TP53RK TPGS2 TPMT TPTE TRAFD1 TRAIP TRAP1 TRAPPC10 TRAPPC11 TRAPPC12 TRAPPC4 TRARG1 TRERF1 TRIM10 TRIM15 TRIM24 TRIM25 TRIM4 TRIM48 TRIM5 TRIM59 TRIML1 TRIO TRIOBP TRIP4 TRPA1 TRPM1 TRPM2 TRPM3 TRPM4 TSBP1 TSC22D3 TSEN34 TSEN54 TSHR TSLIG2 TSPAN6 TSPEAR TSPOAP1 TSPYL2 TTC12 TTC13 TTC21A TTC23 TTC27 TTC3 TTC7A TTF2 TTI1 TTL TTLL1 TTLL5 TTLL7 TTN TUBA3C TUBB8 TUFT1 TULP4 TUSC3 TXK TXLNG TXNDC2 TXNL1 TYW1 TYW1B UACA UBA1 UBE2E1 UBE2NL UBE2O UBE3B UBIAD1 UBOX5 UBR1 UBR2 UBR4 UGT1A8 UGT2B10 UGT2B15 UGT8 UIMC1 ULK4 UMODL1 UQCR10 URB2 UROC1 USH1C USH2A USHBP1 USP17L2 USP17L7 USP2 USP21 USP26 USP29 USP34 USP38 USP47 USP53 USP6 USP8 USPL1 UTP14A UTP15 UTP20 UTRN VAMP4 VAPA VBP1 VCAN VCF2 VCX VCX2 VILL VNN1 VNN2 VPREB1 VPS13B VPS13D VPS33B VPS37C VPS41 VSIG2 VSIG8 VTA1 VWA3B VWA7 VWA8 VWC2 VWF WDR13 WDR24 WDR36 WDR38 WDR44 WDR46 WDR93 WNK4 WNT10B WNT16 WRAP53 WRN WRNIP1 WSCD1 WWC3 WWOX WWTR1 XDH XIAP XKR3 XKR9 XPO4 XRCC2 XRCC4 XRN1 XYLT1 YTHDC2 YY1AP1 ZBP1 ZBTB39 ZBTB45 ZBTB49 ZC3H11D ZC3H13 ZC3H15 ZC3H3 ZDHHC14 ZDHHC3 ZDHHC6 ZFAT ZFHX3 ZFP57 ZFP69B ZFR ZFYVE26 ZFYVE27 ZG16B ZGRF1 ZHX2 ZMAT1 ZMYM4 ZMYM5 ZMYND12 ZMYND19 ZNF100 ZNF107 ZNF124 ZNF141 ZNF142 ZNF154 ZNF157 ZNF160 ZNF169 ZNF189 ZNF195 ZNF202 ZNF207 ZNF208 ZNF217 ZNF22 ZNF221 ZNF224 ZNF23 ZNF233 ZNF234 ZNF236 ZNF25 ZNF267 ZNF277 ZNF280D ZNF302 ZNF324B ZNF335 ZNF33A ZNF345 ZNF354A ZNF358 ZNF394 ZNF398 ZNF419 ZNF425 ZNF429 ZNF433 ZNF442 ZNF443 ZNF468 ZNF474 ZNF479 ZNF480 ZNF483 ZNF491 ZNF493 ZNF500 ZNF501 ZNF514 ZNF527 ZNF536 ZNF547 ZNF554 ZNF585A ZNF587 ZNF595 ZNF613 ZNF620 ZNF626 ZNF638 ZNF646 ZNF676 ZNF7 ZNF70 ZNF700 ZNF705G ZNF717 ZNF718 ZNF721 ZNF728 ZNF735 ZNF761 ZNF780A ZNF790 ZNF800 ZNF804A ZNF804B ZNF823 ZNF827 ZNF83 ZNF846 ZNF878 ZNF880 ZNF91 ZNF93 ZNG1F ZNHIT6 ZNRF3 ZNRF4 ZSCAN12 ZSCAN25 ZSCAN26 ZSCAN29 ZWILCH ZYX ZZEF1
